Paper: PMC12852216
Source: Rummagene, which extracts columns of genes from supplementary tables. Genes are given as human symbols even where the study used another organism, and not in the table's order.

Column: 10735_2026_Article_10715.nxml-Table_4-Immune_cell
Genes (43): CCR7 CCR8 CD14 CD2 CD27 CD3E CD68 CD79A CD80 CD86 CD8B CSF1R CTLA4 FCGR1A FUT4 GZMB HAVCR2 IFNG IL10 IL17A IL2RA IL3RA IL6 IRF5 ITGAM ITGAX KRT20 LAG3 MRC1 MS4A4A NCAM1 NCR1 NRP1 PTGS2 PTPRC STAT1 STAT4 STAT5B STAT6 STIM1 TGFB1 THBD VSIG4
